Paper: PMC5041948
Source: Rummagene, which extracts columns of genes from supplementary tables. Genes are given as human symbols even where the study used another organism, and not in the table's order.

Column: oncotarget-07-25836.nxml--Gene
Caption: In an effort to determine the potential downstream targets of ARHGEF**3**  List of genes differentially expressed in NPC CNE2 cells after ARHGEF3 knockdown using a human tumor apoptosis real-time PCR arrayDownregulated genesABL1AKT1BADBAG1BAG3BAG4BAK1BAXBCL2A1BCL2L1BCL2L10BCL2L11BCL2L2BFARBIDBIKBIRC2BIRC3BIRC6BIRC8BNIP1BNIP2BNIP3BNIP3LBRAFCARD6CARD8CASP3CASP4CASP5CASP6CASP7CASP8CD40CFLARCIDEACIDEBCRADDDAPK1FADDFASGADD45AHRKIGF1RLTAMCL1NAIPNOL3RIPK2CD70TNFSF8TP53TP53BP2TP73TRADDTRAF2TRAF3XIAPB2MHPRT1ACTBUpregulated genesAPAF1BCL10BCL2BCLAF1NOD1CASP1CASP10CASP14CASP2CASP9CD40LGDFFAFASLGLTBRPYCARDTNFTNFRSF10ATNFRSF10BTNFRSF11BTNFRSF1ATNFRSF21TNFRSF25CD27TNFRSF9TNFSF10RPL13AGAPDH
Genes (87): XIAP, MCL1, BCL2L2, BAG4, CASP2, TP53BP2, TNFSF8, CFLAR, BAX, BIRC3, CASP14, CIDEA, BFAR, TNF, TNFRSF10B, TNFRSF11B, AKT1, BAK1, NOL3, RPL13A, FASLG, CASP5, HRK, NAIP, CARD8, TNFRSF25, IGF1R, BID, BCLAF1, TNFRSF21, TRAF3, BIRC6, LTBR, HPRT1, BNIP1, CRADD, DFFA, LTA, CASP8, BCL2L1, TNFSF10, BNIP2, APAF1, RIPK2, FADD, BNIP3L, TNFRSF9, BIK, CD40LG, ACTB, GAPDH, BCL2L10, BCL10, DAPK1, BRAF, TNFRSF1A, BIRC2, CASP1, NOD1, TRAF2, BAG3, FAS, ABL1, CASP4, TNFRSF10A, CIDEB, CD40, BNIP3, CASP9, CASP6, BAD, PYCARD, TP73, BAG1, CASP3, CARD6, BCL2, CD27, GADD45A, B2M, BCL2A1, CD70, CASP7, CASP10, TP53, TRADD, BCL2L11
